Paper: PMC2788525
Source: Rummagene, which extracts columns of genes from supplementary tables. Genes are given as human symbols even where the study used another organism, and not in the table's order.

Column: 1745-7580-5-5.nxml--Gene_Symbol
Caption: original list of 375 translationally regulated genes was selected for real-time PCR validation (Table **2**)  Validation of the array data by real time PCR using total and polysome-bound RNA populationsIL-6RPL26RPL14RPS23CD80OAS1OAS2CASP9HLA-FINDOTAP1TAP2MD2eIF4B
Genes (13): RPS23, OAS2, IL6, LY96, CASP9, CD80, HLA-F, RPL26, TAP2, OAS1, IDO1, TAP1, RPL14
